Paper: PMC12019594 (part 1 of 3)
Gene lists read by software from the paper's tables and supplementary files (Rummagene). Names were converted to human gene symbols, whatever the organism studied; row order is not kept.

Column: 41419_2025_7653_MOESM1_ESM.docx-4-Unnamed_0
Genes (6): ABCC10 ABCC11 DCK SLC28A1 SLC28A3 SLC29A1

Column: 41419_2025_7653_MOESM3_ESM.xlsx-S_Data_3_DEPs-Unnamed_4
Genes (445): AACS AATF ABCE1 ABI3 ACADVL ACOT7 ACSL1 ACTA1 ADAM8 ADGRE2 ADH5 ADI1 AGXT2 AHNAK AK4 AKR1B1 AKR1C1 ALAS1 ANKRD17 ANTXR2 ANXA2 ANXA5 ANXA8L1 APBB1IP APOA1 APOA2 APOBR APOC2 APOC3 ARFGAP3 ARFIP1 ARL1 ARL6IP5 ARMC1 ASNS ASTE1 ATP13A1 ATP2C1 ATP8A1 B4GALNT1 BACH1 BCAT1 BCR BDH2 BLVRA BLVRB BMP2K BPI BRD9 BRMS1 C3 CAMK2D CAMLG CCDC137 CCL2 CCL5 CCNA2 CD14 CD300LF CD44 CD55 CD63 CDKN2AIP CEBPB CEP135 CFAP36 CFB CHI3L1 CISD2 CKAP4 CKS2 CLC CLDND1 CLIC4 CMPK2 COL6A1 CORO1B CPM CPPED1 CR1 CSRP1 CSTB CTPS2 CTSG CTSL CTSS CTU1 CYLD DCAF10 DCK DDAH1 DDX19A DHRS9 DMAC2 DMXL2 DNAJB14 DOK3 DPH1 DPH2 DPP7 DPYSL3 DST DYNC1LI2 ECSIT EDEM1 EEF1AKMT4 EHBP1L1 EHD4 EIF4E EPB41L2 EPS8 ERI1 ERI3 ETFDH ETHE1 EXOC1 F13A1 F2 F5 F8A3 FADS1 FAM117B FAM193A FAM50A FASTKD1 FBXO6 FERMT3 FGA FGB FGR FKBP9 FLOT1 FLOT2 FN1 FTH1 FTL FUCA1 G3BP2 G6PD GALNT7 GAS7 GATM GBP2 GBP5 GCA GCAT GDAP1 GGT1 GLUL GMNN GPA33 GPC3 GPT2 GPX3 GRIA4 GRN GRSF1 GUF1 H1-0 H1-4 H2AZ2 HBA2 HBB HCK HK1 HLA-A HMGB2 HMGCR HNRNPD HPDL HPF1 HPR HSD17B11 HSD17B8 HSH2D HSPA4L HSPB1 HSPBP1 HSPG2 HTRA3 IAH1 ICAM1 IFI30 IL18 IL27 IL4I1 IRAK1 IRF9 ISG15 ITGA6 ITGA9 ITGAV ITIH2 KIAA1586 KRT1 KRT10 KRT18 KRT2 KRT8 KRT9 LACC1 LAGE3 LAMTOR1 LAMTOR2 LAMTOR5 LAP3 LETM1 LGALS1 LGALS8 LHPP LIAS LLPH LMNA LMOD1 LRBA LRMDA LSM5 LSM6 LSP1 LYAR MACIR MACROD1 MAD2L1 MAFF MANBA MAP4K2 MAPRE3 MARCKSL1 MATK MCEMP1 MCU MDP1 ME1 METAP1 METTL1 MIGA2 MIS18A MMAA MNDA MOCS2 MPO MSRA MSRB3 MT2A MVP MYH10 MYO1B MYOF N4BP2 NAA15 NABP2 NADK NAGK NAPRT NBEAL2 NCF1 NCF2 NDUFAF1 NDUFB6 NENF NEO1 NF1 NFKB1 NFKB2 NGDN NOAZFP NOL12 NPC2 NQO1 NSD2 NSUN5 NUDT9 OAS2 OAT OCIAD2 OSTC P2RX4 PAH PAICS PAPSS1 PARP12 PAXX PDCD10 PDLIM1 PDLIM5 PEX16 PGRMC2 PLAU PLAUR PLEK PLG PLIN2 PLTP PNKP PNPLA2 PODXL2 POLR1D PON1 POSTN PPA2 PPID PPP3CA PRG2 PRG4 PRTN3 PSAP PSTPIP2 PTGR1 PTGS1 PTPMT1 PTPRJ PYHIN1 PZP QSER1 R3HDM4 RAB1B RAB32 RAB33B RAB5B RAB6A RABGGTA RAC2 RAD54B RAI14 RAP1GDS1 REL RELB RGS10 RPF1 RPF2 RPS27A RPS4Y1 RWDD4 RXRA S100A4 S100A6 S100A8 S100A9 S1PR1 SAA4 SAMHD1 SATB1 SCLT1 SCOC SDCBP SEC24B SEC24D SEC31A SERPINA1 SERPINC1 SERPINH1 SETD7 SFTPD SH3BGRL3 SIK3 SIL1 SLBP SLC22A15 SLC27A3 SLC35A4 SLC39A8 SLC5A6 SLC7A5 SMAD3 SMARCD1 SMCO3 SMIM24 SNRPB SNRPE SOD2 SPARC SPCS1 SPIN4 SQSTM1 SRD5A3 SREBF2 SRPX STAT3 STBD1 STING1 STK17B STXBP4 SULT1A1 SYNE1 SYNJ2BP TAX1BP1 TBC1D1 TCEA2 TCIRG1 TEC TFE3 TGFB1 TGM2 TIFA TIPE1 TLR5 TMA16 TMEM135 TMEM165 TMEM192 TMEM41B TMOD2 TNFAIP2 TNIP1 TOM1 TP53I11 TRAF1 TRAF3 TRANK1 TREM1 TRIM22 TRIM59 TRIM9 TRMT2B TSEN34 TSPAN14 TTC12 TTF2 TTK TUBB1 TUBB3 TUBB4A TYMP UBA6 UBASH3B UBE2K UBXN1 UNC13D UPF3A USO1 VAT1 VN1R5 VWA5A WDR1 WDR19 XPO6 YBEY YES1 YPEL5 ZBTB7B ZCCHC2 ZNF521 ZNF622 ZNF668 ZNHIT6

Column: 41419_2025_7653_MOESM3_ESM.xlsx-S_Data_3_DEPs-Unnamed_11
Genes (1332): ABCE1 ABHD11 ABHD17B ABI3 ABRACL ABRAXAS2 ABTB3 ACAA1 ACAA2 ACAD10 ACAD8 ACAD9 ACADM ACADSB ACAT1 ACBD5 ACD ACO2 ACOT1 ACOT11 ACOT13 ACOT8 ACOT9 ACOX3 ACP1 ACTG2 ACTR1B ACTR2 ACTR3 ACYP1 ADA ADAR ADCY3 ADSL AFF4 AFG3L2 AFTPH AGK AGPAT2 AHCY AHDC1 AHNAK AIFM1 AK3 AK4 AKR1C1 ALDH16A1 ALDH1B1 ALDH3B1 ALDH5A1 ALDH6A1 ALDOA ALG13 ALOX5 ALOX5AP AMPD2 ANKRD13C ANKRD17 ANKRD46 ANLN ANO8 ANP32A ANP32B ANXA3 ANXA5 ANXA8L1 APLP2 APOB APOC2 APOOL APP ARF3 ARF4 ARF5 ARF6 ARFGAP3 ARFIP1 ARGLU1 ARHGAP11A ARID4A ARIH1 ARL1 ARL6IP4 ARPC1B ARPC2 ARPC5 ASCC1 ASDURF ASL ASPH ATF2 ATG3 ATG7 ATMIN ATOX1 ATP5F1A ATP5F1B ATP5F1C ATP5F1D ATP5ME ATP5MG ATP5MJ ATP5PO ATP6V0A1 ATXN10 ATXN2 ATXN3 AUH AURKB B3GAT3 B4GALT3 BAG3 BANF1 BASP1 BBX BCCIP BCKDHA BCKDHB BCL2 BCL2L1 BCL2L2 BCLAF1 BCLAF3 BCR BECN1 BLOC1S2 BLVRA BMP2K BPHL BPNT2 BROX BRWD1 BST1 BST2 BTF3 BTF3L4 BUB1 BUB1B BZW2 C11orf68 C14orf119 C16orf54 C19orf25 C19orf47 C1QBP C1orf162 C1orf50 C1orf52 C4A C8B C8orf82 C9orf40 C9orf78 CAB39 CALM3 CAND1 CAP1 CAPN2 CAPNS1 CAPRIN1 CARD16 CARM1 CARNMT1 CARS1 CASP8AP2 CAST CASZ1 CAT CBL CBX5 CBX8 CCDC117 CCDC12 CCDC124 CCDC50 CCDC51 CCDC59 CCDC88C CCDC90B CCDC92 CCL2 CCNA2 CCNB1 CD2AP CD46 CDC20 CDC37 CDC37L1 CDCA3 CDK3 CDS2 CDT1 CDV3 CEBPB CENPN CENPT CENPV CEP128 CEP43 CEP85 CEPT1 CFAP298 CFB CFDP1 CFL2 CHCHD3 CHCHD4 CHCHD6 CHD2 CHEK1 CHI3L1 CHMP2A CHMP4A CHMP5 CHMP6 CHORDC1 CHP1 CHRAC1 CHURC1 CISD1 CISD3 CKMT1B CKS1B CLC CLCC1 CLCN7 CLEC11A CLEC12A CLEC16A CLEC5A CLIC6 CLIP1 CLNS1A CLSPN CLTB CMAS CMIP CMPK2 CNBP CNN2 CNNM3 CNOT3 CNP CNPY4 COA6 COL6A1 COPS2 COPS4 COPS7A COQ6 COQ7 COQ8B COQ9 CORO1A CORO2A COTL1 COXFA4 CP CPM CPPED1 CR1 CRAT CRIPT CSNK2A1 CSRP1 CSTA CTNNB1 CXXC1 CXorf38 CYB5B CYB5R1 CYBB CYC1 CYP51A1 CYTH1 CZIB DBN1 DBT DCAF10 DCAF16 DCAF6 DCAF8 DCK DCPS DCTN6 DCUN1D1 DCUN1D5 DDAH1 DDX28 DDX54 DDX59 DDX6 DECR1 DEGS1 DFFA DGLUCY DHODH DHPS DHRS1 DHRS13 DHRS4 DHRS7 DHRS9 DIMT1 DIP2B DIS3L DLAT DLD DLG1 DLG5 DLGAP5 DLST DMAC2 DNAH5 DNAH8 DNAJA3 DNAJC11 DNAJC19 DNAJC21 DNAJC9 DNASE2 DNLZ DNMT3A DNMT3B DNPH1 DNTTIP1 DOCK10 DOK3 DOP1B DPP3 DPP9 DPYSL3 DSC2 DSCC1 DST DSTYK DTNB DUT DYNC1I2 DYNLL1 DYNLRB1 ECD ECH1 ECHS1 ECI1 ECI2 ECSIT EDF1 EEF1AKMT4 EEF2 EHBP1L1 EHHADH EIF1 EIF1AX EIF1AY EIF2AK1 EIF2B1 EIF2S2 EIF3A EIF3B EIF3C EIF3E EIF3G EIF3J EIF3K EIF3L EIF4A2 EIF4B EIF4E EIF4E2 EIF4EBP1 EIF4G1 EIF4G3 EIF4H ELL ELOB ELP6 EML2 ENOPH1 ENSA EPB41L2 ERCC3 ERCC6L ERLEC1 ERMP1 ESD ETF1 ETHE1 ETNK2 ETV6 EVI5L EXOC3 EXTL3 EZH2 EZR FABP5 FADS1 FADS2 FAF1 FAHD1 FAM107B FAM120A FAM120C FAM169A FAM3A FAM76B FAR1 FASN FAT3 FBL FBXL18 FBXO22 FBXO38 FBXO4 FDPS FDXR FERMT3 FH FHL3 FIG4 FKBP1A FKBP4 FKBP5 FLNA FNBP1 FNBP4 FNTB FOXRED1 FTH1 FTO FTSJ1 FTSJ3 FUNDC2 FUT8 FXN G3BP1 G3BP2 G6PD GAPDH GATM GCA GCLM GDAP1 GDAP2 GDE1 GDI1 GDPD1 GFM2 GFUS GGCT GGH GHDC GINS1 GLIPR2 GLO1 GLOD4 GLRX GLT8D1 GLUD1 GLUL GMFG GMNN GMPPA GMPPB GNL3L GNPDA1 GNS GPAA1 GPC3 GPI GPX7 GRIA4 GRPEL1 GRSF1 GSK3B GSKIP GSS GSTO1 GSTP1 GSTZ1 GTF2A1 GTF2H2 GTPBP3 GTPBP4 GTPBP6 GTSF1 GUF1 GYG1 H1-0 H1-1 H1-10 H1-2 H1-3 H1-4 H1-5 H2AC21 H2AC25 H2BC12 H2BC26 H3-3B HAAO HABP2 HACL2 HADHA HADHB HARS1 HAUS5 HBB HBG1 HBS1L HCLS1 HDDC2 HDDC3 HIBADH HINT2 HK2 HK3 HM13 HMBOX1 HMG20A HMGCL HMGCR HMGCS1 HMGN2 HMGN4 HMOX2 HNRNPC HOXA10 HP1BP3 HPF1 HPRT1 HRAS HRG HSCB HSD17B10 HSDL2 HSPA1B HSPA4L HSPD1 HSPE1 HSPG2 HTRA2 IBA57 IDE IDH2 IDH3A IDH3B IDH3G IDNK IDUA IFI16 IFI35 IFT57 IK IL10RB IL18 IL27 IL3RA INF2 ING4 INO80 INO80B INTS5 INTS6 IPO5 IPO7 IQCB1 IRF2BP2 IRF2BPL IRF5 ISCA1 ISOC2 ITGA6 ITGB1BP1 ITIH2 ITIH3 ITIH4 ITM2B ITPRIP IVNS1ABP JAG1 JPT2 KCTD10 KDM3A KDM5A KDM5B KHDRBS1 KIAA1143 KIAA1586 KIAA2013 KIF16B KIF5A KLC1 KLHDC2 KLHDC4 KMT2A KMT5C KNOP1 KPNA1 KPNA2 KPNA4 L3HYPDH L3MBTL3 LACTB LAMC1 LAMP1 LAMTOR3 LANCL1 LAP3 LARS2 LASP1 LCP1 LDHA LDHB LDLR LETM1 LGALS3 LIPT2 LLGL1 LMAN1 LMBRD1 LMNB1 LNPK LRBA LRG1 LRR1 LRRC1 LRRC8C LRRFIP1 LRRFIP2 LRWD1 LSM2 LSP1 LTV1 LUC7L2 LYSMD2 LZIC LZTFL1 MACROD1 MACROH2A1 MACROH2A2 MAFF MAN2A2 MAN2B2 MANEAL MAP4K2 MAPRE1 MARCKS MAT2A MAZ MBD2 MCCC1 MCCC2 MCEE MCEMP1 MCM10 MCTS1 MDH2 ME1 ME2 MEA1 MECP2 MECR MED28 MEF2D MEN1 METTL1 METTL2B MFAP1 MGST3 MIDEAS MIER3 MIF MIF4GD MIGA2 MKRN2 MLYCD MMP9 MMRN1 MNDA MOB1B MOB3A MOSPD2 MRPL18 MRPL2 MRPL43 MRPL55 MRPS10 MRPS14 MRPS6 MSANTD2 MSL3 MSN MTAP MTCH1 MTCH2 MTFP1 MTPN MTRF1L MTX2 MVD MYH10 MYL6 MYO19 NAA15 NAA38 NAA50 NACA NADK NADK2 NAE1 NAF1 NAIF1 NAMPT NANP NAPRT NARS1 NCDN NCEH1 NCOA4 NDE1 NDUFA2 NDUFAF3 NDUFS3 NDUFV2 NEIL3 NEMP1 NEO1 NEU1 NF1 NFE2 NFIL3 NFKB1 NFKB2 NFKBIB NFXL1 NIPSNAP1 NIPSNAP2 NIPSNAP3A NKIRAS2 NME1 NME2 NME6 NME9 NMT1 NNT NOC3L NOL9 NOP56 NOP58 NPC2 NPEPPS NRDC NRM NSL1 NSMAF NT5C2 NUBP1 NUBPL NUDC NUDCD3 NUDT15 NUDT19 NUDT2 NUDT3 NUDT9 NUMB NXF3 OARD1 OAS2 OASL OBI1 OCIAD2 OGDH ORC1 OSGEPL1 OTUB1 OTUD6B OXNAD1 OXSM P4HA1 PAH PAICS PAIP2 PAK1 PAK4 PAPOLA PAPSS1 PARK7 PARP12 PARP4 PBXIP1 PCBD1 PCCA PCCB PCDH12 PCDHA9 PCID2 PCK2 PCYOX1L PDAP1 PDCD5 PDCL PDCL3 PDF PDHA1 PDHB PDHX PDK1 PDK2 PDK3 PDLIM1 PDLIM5 PDP1 PDRG1 PEBP1 PELP1 PEX16 PEX19 PEX26 PEX5 PFAS PFDN2 PFDN4 PFDN5 PFDN6 PFN1 PGAM5 PGD PGGT1B PGK1 PGK2 PGM1 PGRMC1 PGRMC2 PGS1 PHACTR4 PHC2 PHF21A PHGDH PHIP PHKB PIAS1 PIK3AP1 PIK3CD PINX1 PIP4P1 PIP5K1A PIR PITPNB PITX1 PJA2 PKN2 PLBD2 PLCB2 PLGRKT PLIN3 PLK1 PLXND1 PNKD PNP PNPO PNPT1 POLR1H POLR2D POLR2I POLR3K POM121 POMP PON1 PON3 POSTN POTEI PPA1 PPCDC PPFIA1 PPHLN1 PPID PPIF PPIG PPIL1 PPIL2 PPP1R27 PPP2CA PPP2R1A PPP2R1B PPP2R2A PPP2R5A PPP2R5D PPP3CA PPP3CB PPP3R1 PPP4C PPP4R3B PPP5C PPP6R2 PRAM1 PRDM10 PRDX1 PRDX3 PREB PREP PREX1 PRG4 PRKAB1 PRKD2 PRMT1 PRMT5 PRPF38A PRR14 PRRC2A PRRC2B PRRC2C PRTN3 PRUNE1 PSAT1 PSMA4 PSMB1 PSMB4 PSME1 PSME2 PSME3IP1 PSME4 PSMF1 PSMG4 PSTPIP2 PTGR3 PTPMT1 PTPRD PTTG1 PUSL1 PXK PYCARD PYGB PYGL PYHIN1 PYM1 PZP QRICH1 QSER1 QSOX1 R3HDM1 R3HDM4 RAB11FIP1 RAB27A RAB29 RAB35 RAB3A RAB3B RAB3D RAB3IP RAB5A RAB5C RAB7B RAB8B RAB9A RABGGTA RABL6 RACK1 RAD23B RAD51AP1 RAD54L RALB RALY RANBP3 RANGRF RAP1GDS1 RAPGEF1 RBBP8 RBM12B RBM34 RBM8A RCSD1 RDH13 RDX RECK REEP6 REV1 RFLNB RFX2 RGS10 RGS19 RHOT1 RIMS3 RIOK1 RIOK2 RIOX1 RNASE2 RNASEH2B RNASET2 RNF13 RNF181 RNF214 RNF25 RNPEP RPF2 RPL22L1 RPL36 RPL38 RPLP2 RPS10 RPS15A RPS19 RPS27 RPS27A RPS28 RPS29 RPS3 RPS4Y1 RRM1 RRM2 RSU1 RWDD1 RWDD4 RXRB S100A10 S100A4 S100A6 S100A8 S100A9 S100P S1PR1 SAA4 SAAL1 SAC3D1 SAMHD1 SAMM50 SAMSN1 SAR1A SARS1 SBNO1 SCCPDH SCLY SCMH1 SCOC SCRN1 SDE2 SDF2L1 SDHA SEC16A SEC24B SEC24D SELENOO SEMA4A SERPINB2 SERPINB6 SERPINF1 SERPINF2 SETD1A SETD1B SFXN1 SFXN2 SFXN3 SGSM3 SH3RF2 SHARPIN SHMT2 SIGLEC5 SIK3 SINHCAF SIRPA SIRPB1 SIRT6 SIRT7 SKP1 SLC12A9 SLC17A5 SLC19A1 SLC25A12 SLC25A13 SLC25A5 SLC27A1 SLC27A2 SLC27A4 SLC2A3 SLC30A7 SLC30A9 SLC35A4 SLC38A1 SLC38A2 SLC39A11 SLC39A8 SLC3A2 SLC5A6 SLC7A1 SLC7A5 SLFN13 SLK SLX9 SMAP1 SMCHD1 SMCR8 SMIM20 SMPD4 SMURF1 SNAP23 SNCA SNIP1 SNTB1 SNU13 SP1 SPAG1 SPARC SPART SPC25 SPCS1 SPCS2 SPN SQOR SRA1 SRBD1 SREBF2 SRGN SRI SRRM1 SRSF2 SSNA1 ST13 STAM STAM2 STAU1 STBD1 STIM1 STIP1 STK4 STMN1 STOML2 STRAP STT3B STXBP5 SUCLA2 SUCLG1 SUCLG2 SUMO2 SUPT20H SURF2 SYNE1 SYNGR2 SYVN1 TACO1 TADA3 TAGLN2 TALDO1 TANGO6 TAPBP TAPBPL TATDN1 TBC1D17 TBC1D2B TBC1D5 TBCA TBCEL TCEA2 TCF3 TERF2 TESC TFAP4 TFRC TGM2 TGOLN2 THBS1 THBS4 THNSL1 THNSL2 THUMPD1 TIFA TIMM10 TIMM10B TIMM13 TIMM17B TIMM44 TIMM8B TIMMDC1 TINF2 TIPE1 TIPIN TIPRL TLE3 TLE4 TLN2 TLR5 TMA7 TMED8 TMEM120A TMEM14C TMEM160 TMEM201 TMEM209 TMEM266 TMEM41B TMEM65 TMPO TMPPE TMUB1 TMX1 TMX4 TNFAIP2 TNFAIP8 TOE1 TOMM20 TOMM22 TOMM6 TOP3A TP53 TPM4 TRA2A TRAF1 TRAF3 TRANK1 TRAPPC1 TREM1 TREX1 TRIM22 TRPV2 TRPV4 TSC2 TSC22D1 TSPYL1 TST TTC12 TTC16 TTK TUBB1 TUBB3 TUBB4B TUBE1 TUBGCP4 TXLNA TXN TXNDC9 TXNRD3 TYMS TYSND1 UBA6 UBAP2 UBAP2L UBE2I UBE2L3 UBE2M UBE2T UBE2Z UBL5 UBLCP1 UBR2 UBXN7 UCK2 UFD1 UFM1 UHRF1 UNC80 UNC93B1 UNG UPF2 UQCC2 UQCR10 UQCRH URI1 UROD UROS USO1 USP1 USP11 USP3 UTP14A VDAC1 VDAC2 VIM VN1R5 VPS35L VPS50 VPS51 VSIR VTN WARS2 WAS WDR20 WDR44 WDR76 WIPF1 WNK1 WWOX XPC XPO6 XPOT YARS2 YBEY YBX1 YBX3 YTHDC1 YTHDF2 YTHDF3 YWHAB YWHAE YWHAG YWHAH YWHAQ YWHAZ ZBTB24 ZBTB35 ZBTB43 ZC3H7B ZCCHC2 ZDHHC20 ZFAND1 ZFAND2B ZFAND3 ZFAND5 ZFAND6 ZFAT ZFP36L2 ZFY ZKSCAN8 ZMYM1 ZNF101 ZNF22 ZNF250 ZNF276 ZNF280C ZNF428 ZNF48 ZNF512 ZNF516 ZNF521 ZNF616 ZNF706 ZNF740 ZNF770 ZNF845 ZNF865 ZNRD2 ZPR1 ZWINT

Column: 41419_2025_7653_MOESM3_ESM.xlsx-S_Data_3_DEPs-Unnamed_18
Genes (1562): A2M AAMDC AATF ABCE1 ABHD11 ABHD17B ABI3 ABRACL ABRAXAS2 ABTB3 ACAA1 ACAA2 ACAD8 ACAD9 ACADM ACADSB ACAP1 ACAT1 ACBD5 ACD ACOT1 ACOT11 ACOT13 ACOT7 ACOT8 ACOT9 ACOX3 ACP1 ACTN1 ACTN4 ACTR1B ACTR2 ACTR3 ACYP1 ADA ADAR ADAT1 ADCY3 ADD3 ADI1 ADSL AFF4 AFG3L2 AGA AGFG1 AGK AGPAT2 AGPAT5 AHCY AHNAK AK2 AK3 AK4 AKR1B1 AKR1C1 ALAS1 ALDH16A1 ALDH1B1 ALDH3B1 ALDH5A1 ALDOA ALDOC ALG13 ALG9 ALKBH6 ALOX5 ALOX5AP ALS2 ALYREF AMPD2 AMY1A ANKRD13C ANKRD17 ANKRD28 ANP32A ANP32B ANXA2 ANXA5 ANXA8L1 AP3M2 APEH APEX1 API5 APMAP APOA1 APOA2 APOC2 APOE APOOL APP ARF3 ARF5 ARF6 ARFGAP3 ARFGEF2 ARFIP1 ARGLU1 ARHGAP11A ARHGAP26 ARID4A ARIH1 ARL1 ARL2BP ARNT ARPC1B ARPC2 ARPC5 ARSA ARSD ASAP1 ASDURF ASL ASMTL ASPH ASRGL1 ASTE1 ATAD2B ATAD3A ATE1 ATF7IP ATG101 ATG2B ATG3 ATG7 ATP2A3 ATP5F1A ATP5F1B ATP5F1C ATP5F1D ATP5MC1 ATP5ME ATP5MG ATP5MJ ATP5PO ATP6V0A1 ATP6V1D ATP6V1F AUH B2M B3GAT3 B4GALNT1 B4GALT1 B4GALT3 BACH1 BAG4 BANF1 BASP1 BCAP31 BCKDHA BCKDHB BCL2 BCL2L1 BCL2L13 BCL2L2 BCL7C BCLAF3 BCOR BCR BKGD BLMH BLOC1S2 BLVRA BMP2K BOD1L1 BPHL BPI BPNT2 BRD3 BRD9 BROX BRWD1 BSG BST1 BTF3 BTF3L4 BUD13 C11orf68 C14orf119 C16orf54 C19orf25 C1QBP C1orf162 C1orf50 C3 C4A C5orf24 C8B C9orf78 CAB39 CACTIN CALM3 CAND1 CAP1 CAPRIN1 CAPZA1 CAPZB CARM1 CARS1 CAST CASZ1 CBL CBR3 CBX1 CBX4 CCDC117 CCDC124 CCDC127 CCDC50 CCDC51 CCDC59 CCDC82 CCDC88C CCDC90B CCNA2 CCNDBP1 CCNK CD2AP CD36 CD4 CD46 CD99 CDC37 CDCA2 CDK11B CDK12 CDK2AP1 CDK3 CDK5 CDK5RAP2 CDS2 CDV3 CEBPA CENPN CENPV CEP128 CEP170 CEPT1 CFAP298 CFL1 CFL2 CHCHD2 CHCHD3 CHCHD6 CHD1 CHD2 CHI3L1 CHMP2A CHMP4A CHMP5 CHP1 CHST13 CHTOP CISD1 CISD2 CISD3 CKMT1B CLC CLCC1 CLCN7 CLEC11A CLIC6 CLINT1 CLIP1 CLK3 CLP1 CLPB CLPP CLSPN CLTB CMC1 CMPK2 CNBP CNN2 CNNM3 CNOT3 COA7 COL6A1 COQ6 COQ9 CORO1A CORO1C COTL1 COX18 COX6B1 COX7A2L COX8A COXFA4 CP CPM CPPED1 CR1 CRACR2A CRAT CREB1 CREBBP CRELD2 CRIPT CROCC CSNK2A1 CSRP1 CSTA CSTF3 CTNNBL1 CTSA CUL5 CUTA CWC15 CWC25 CXXC1 CXorf38 CYB5R3 CYBB CYC1 CYCS CYRIB DARS2 DAXX DBNL DBT DCAF13 DCAF6 DCK DCP2 DCUN1D1 DCUN1D5 DDB1 DDT DDX28 DDX54 DECR1 DECR2 DEGS1 DENR DERA DERL1 DESI1 DFFA DGLUCY DHODH DHPS DHRS1 DHRS13 DHRS4 DHRS7 DHRS7B DHRS9 DIABLO DIP2B DIS3L DLAT DLD DLG5 DLST DMAC2L DNAJA3 DNAJB12 DNAJC11 DNAJC21 DNAJC8 DNAJC9 DNM1 DNM3 DNMT3A DNMT3B DNPH1 DNTTIP1 DOCK6 DOHH DOK1 DOK3 DPF2 DPH2 DPP3 DPP9 DPY19L3 DSCC1 DUSP12 DUSP23 DUT DYM DYNC1I2 DYNLL1 DYNLRB1 ECHS1 ECI1 ECSIT EDEM1 EDEM3 EDF1 EEA1 EEF1AKMT1 EEF1AKMT4 EEF1B2 EEF1D EHBP1 EHBP1L1 EHHADH EIF1 EIF1AD EIF1AY EIF2AK3 EIF2B1 EIF3A EIF3B EIF3C EIF3G EIF3J EIF3L EIF4E EIF4EBP1 EIF4G1 EIF4H ELP3 EMC1 EMC8 EML2 ENO1 ENO2 EPB41L2 EPN1 EPS15 ERCC3 ERCC4 ERCC6L ERGIC1 ERVH48-1 ESD ETF1 ETHE1 ETNK2 ETV6 EVI5L EVL EWSR1 EXOC6B EXOSC9 EXTL3 EZH2 EZR F13A1 F2 F5 FABP5 FADS2 FAH FAHD1 FAM107B FAM120C FAM3A FAM3C FAU FBL FBXO38 FBXO9 FDPS FDXR FEM1B FGA FGB FGG FH FHL3 FIG4 FIP1L1 FKBP3 FKBP4 FKBP5 FLNA FN1 FNBP1 FNDC3A FOXK1 FOXP4 FOXRED1 FSCN1 FTH1 FTSJ3 FUBP1 FUNDC2 FUS FUT8 FXN FXR2 FYTTD1 G3BP1 G3BP2 G6PD GAB2 GALE GALT GAMT GAPDH GAS7 GATAD2A GATAD2B GBP2 GC GCA GCC2 GDAP1 GDE1 GDI1 GDI2 GDPD1 GFER GFOD1 GFUS GGA1 GGCT GGH GHDC GIGYF2 GINS1 GLO1 GLOD4 GLRX GLT8D1 GLUD1 GLUL GMFB GMPPB GMPR2 GNAI2 GNE GNL3 GNL3L GNPDA1 GNPNAT1 GOLGA2 GOLPH3L GOLT1B GOT1 GPA33 GPAA1 GPALPP1 GPATCH8 GPD2 GPHN GPI GPKOW GPX3 GRB2 GRIA4 GRIK3 GRPEL1 GSDMD GSE1 GSS GSTO1 GSTP1 GSTZ1 GTF2F1 GTF2F2 GTF2H2 GTF3C5 GTPBP3 GTPBP4 GTSF1 GUSB GYG1 GZF1 H1-0 H1-1 H1-10 H1-2 H1-3 H1-4 H1-5 H2AC20 H2AC21 H2AC25 H2BC12 H2BC26 H3-3B H3C12 H4C16 HABP2 HACD2 HACE1 HACL1 HACL2 HADHA HADHB HAGH HARS1 HAUS5 HAUS7 HBA2 HBB HBG1 HBS1L HCLS1 HDGF HEXIM1 HIBADH HIRIP3 HK1 HK3 HMBOX1 HMCN1 HMG20A HMGB2 HMGCL HMGCR HMGCS1 HMGN4 HMOX2 HNRNPD HNRNPDL HNRNPM HP1BP3 HPF1 HPRT1 HRG HS1BP3 HSCB HSD17B10 HSD17B12 HSDL2 HSPA14 HSPA1B HSPA4L HSPA9 HSPD1 HSPE1 HSPG2 HTRA2 HTRA3 ICAM1 IDE IDH1 IDH3A IDH3B IDH3G IDUA IFI16 IFI35 IFT57 IGLL1 IL18 IL27 IMMT IMPA1 IMPACT INF2 ING4 INO80B INS INTS15 INTS5 IPO5 IPO7 IQGAP1 IRAK1 IRAK3 IRAK4 IREB2 IRF5 IRS2 ISOC2 ITGA6 ITGB1BP1 ITIH2 ITIH3 ITIH4 ITPRIP IVD JAG1 JUND KAT7 KAT8 KDM2B KDM3A KDM5A KDSR KHSRP KIAA1586 KIAA2013 KIF22 KLC1 KMT2D KMT5C KNOP1 KPNA1 KRT1 KRT10 KRT2 KRT9 L3HYPDH L3MBTL3 LAMC1 LAMTOR3 LANCL1 LAP3 LAPTM5 LARP1 LASP1 LCP1 LDHA LDHB LDLR LENG9 LETM1 LHPP LIG3 LIMA1 LLGL1 LMAN1 LMBRD1 LNPK LONP1 LPGAT1 LRBA LRG1 LRRC8C LRRFIP1 LRRFIP2 LRWD1 LSM14A LSM2 LSM3 LSM5 LSM6 LSM7 LSP1 LTA4H LTF LTV1 LUC7L2 LZIC LZTFL1 MACROD1 MACROH2A1 MACROH2A2 MANF MAP1LC3B MAP2K4 MAP3K1 MAP4 MAPK1 MAPRE1 MAPRE3 MARCKS MARCKSL1 MARK3 MAT2A MAT2B MATK MAVS MAZ MCAT MCCC1 MCCC2 MCEE MCM10 MCRIP1 MCUR1 MDC1 MDH1 MDH2 ME1 ME2 MEA1 MECR MED28 METAP2 METTL1 METTL13 METTL3 MGAT1 MGAT5 MGST1 MGST3 MIB1 MIDEAS MIF MIF4GD MIGA2 MIS18A MKI67 MLLT1 MLYCD MMP14 MMP9 MNDA MOB1B MOB3A MOCS2 MOSPD2 MRC2 MRPL13 MRPL16 MRPL2 MRPL35 MRPS6 MSANTD2 MSN MT2A MTAP MTCH1 MTCH2 MTHFS MTMR10 MTPN MTRF1L MTX2 MVP MYD88 MYH10 MYH9 MYL6 MYL6B MYO19 MYO6 MYSM1 NAA10 NAA15 NAA25 NAA30 NAA38 NAA50 NACA NADK NADSYN1 NAE1 NAGK NAIF1 NAMPT NANS NAPRT NARS1 NAT14 NCEH1 NCK1 NCLN NCOA3 NCOA4 NCOR2 NDC1 NDE1 NDUFAF1 NDUFAF2 NDUFAF3 NDUFS4 NEK3 NEK4 NEMP1 NENF NEO1 NEU1 NF1 NFATC1 NFATC2 NFKB2 NFKBIB NFXL1 NGDN NIF3L1 NIP7 NIPSNAP1 NIPSNAP2 NIPSNAP3A NKIRAS2 NME1 NME2 NME7 NMT1 NNT NOC3L NOC4L NOL7 NOL9 NOP16 NOP53 NOP56 NPC2 NPEPL1 NPEPPS NPM3 NQO2 NRAS NRDC NRM NSFL1C NSRP1 NTHL1 NUBP1 NUBP2 NUBPL NUDC NUDCD3 NUDT19 NUDT2 NUDT21 NUDT5 NUDT9 NUFIP2 NUMA1 NUMB NUP153 NUP188 NUP42 NUP50 NUP88 NUSAP1 NUTF2 NXF3 OARD1 OAS2 OASL OBI1 OGDH OLA1 ORC1 OSBPL1A OSGEPL1 OTUD6B OXA1L OXCT1 OXNAD1 OXR1 OXSM P2RY14 PACSIN2 PADI4 PAG1 PAICS PAIP2 PAK1 PAK4 PAPOLA PAPSS1 PARK7 PARP10 PARP12 PATJ PAXX PBK PBXIP1 PCBD1 PCBP2 PCCA PCCB PCDH12 PCK2 PCYOX1L PDCD5 PDCL PDCL3 PDHB PDHX PDK1 PDK3 PDLIM1 PDLIM5 PDP1 PDPR PDRG1 PDXK PEBP1 PELP1 PEPD PEX11B PEX16 PEX19 PEX26 PEX5 PFAS PFDN1 PFDN2 PFDN4 PFDN5 PFDN6 PFN1 PGAM1 PGD PGGT1B PGK1 PGM1 PGP PGRMC1 PGRMC2 PHAX PHB1 PHB2 PHC2 PHF10 PHF14 PHF21A PHF23 PHF6 PHGDH PHRF1 PIAS1 PICALM PIGA PIGS PIGU PIN4 PIP4P1 PIP5K1A PIR PISD PITPNA PITPNB PJA2 PKM PLEKHO2 PLG PLGRKT PLIN3 PLRG1 PLTP PNISR PNKD PNP PNPO POLDIP3 POLE2 POLR1D POLR1E POLR1H POLR2D POLR3GL POMP PON1 PON3 POSTN POTEJ PPA1 PPCDC PPFIA1 PPIF PPIL1 PPP1R12A PPP1R18 PPP1R2 PPP2CA PPP2R5A PPP2R5D PPP3CA PPP3CB PPP4C PPP4R1 PPP5C PPP6R2 PRAM1 PRCC PRDX1 PRDX2 PRDX3 PREX1 PRG4 PRKAB1 PRKACA PRKCI PRKD2 PRKRA PRMT1 PRMT5 PRPF18 PRPF38A PRR14 PRRC2A PRRC2C PRTN3 PRUNE1 PSAT1 PSMA4 PSMA7 PSMB1 PSMB4 PSMB6 PSMB9 PSME1 PSME2 PSME3IP1 PSME4 PSMF1 PSMG2 PSMG3 PSMG4 PSPH PSTPIP2 PTGR1 PTGR3 PTPA PTPMT1 PTPN18 PTPN7 PTRHD1 PURB PUSL1 PXK PYCARD PYGB PYGL PYHIN1 PYM1 PZP QRICH1 QSER1 QSOX1 R3HDM4 RAB11FIP1 RAB1B RAB27A RAB28 RAB29 RAB37 RAB3B RAB3D RAB3IP RAB5A RAB5C RAB8B RABGGTA RABGGTB RABL6 RACGAP1 RACK1 RAD18 RAD23B RAD51AP1 RALGAPA1 RANBP3 RANGRF RAPGEF1 RASSF5 RBBP4 RBBP5 RBBP8 RBM12B RBM23 RBM34 RBM42 RBM4B RBM8A RBMX2 RCSD1 RDX RECK REEP5 REEP6 REV1 RFK RFLNB RFX2 RFXAP RIC8A RIMOC1 RIOX1 RNASE2 RNASEH2B RNASEH2C RNF113A RNF114 RNF13 RNGTT RNH1 RP2 RPAP3 RPF2 RPL3 RPL8 RPN1 RPS19 RPS19BP1 RPS27 RPS27A RPS28 RPS4Y1 RPS6KB2 RRM1 RRM2 RSL24D1 RSRC1 RSU1 RTN4 RXRB S100A11 S100A4 S100A6 S100A8 S100A9 S100P S1PR1 SAMM50 SAMSN1 SAR1A SARNP SARS1 SARS2 SBNO1 SCAF11 SCAP SCCPDH SCLY SCML2 SCRN1 SCRN3 SCYL2 SDE2 SDHA SEC16A SEC24B SEC24D SEC63 SELENOO SEM1 SEMA4A SEMA4D SENP3 SEPHS1 SEPHS2 SEPTIN2 SEPTIN6 SEPTIN9 SERBP1 SERPINA1 SERPINB1 SERPINB6 SERPINC1 SERPINF1 SERPINF2 SERPINH1 SET SETD1A SETD1B SETD2 SETD3 SETD7 SF1 SF3A1 SFT2D3 SFXN1 SFXN2 SFXN3 SFXN5 SGSM3 SH3BGRL SH3BGRL3 SH3KBP1 SH3RF2 SHARPIN SHMT1 SHMT2 SIGLEC5 SIRPA SIRT6 SKP1 SLC16A1 SLC16A3 SLC25A11 SLC25A12 SLC25A13 SLC25A46 SLC25A5 SLC27A1 SLC27A2 SLC27A3 SLC27A4 SLC2A1 SLC2A3 SLC30A7 SLC30A9 SLC35A4 SLC38A1 SLC38A10 SLC38A2 SLC39A11 SLC43A3 SLC5A6 SLC7A5 SMAD4 SMAP1 SMARCA2 SMARCD1 SMCHD1 SMCR8 SMPD4 SMURF1 SMYD3 SNAP23 SNCA SNRPA SNRPD2 SNTB1 SNW1 SOD1 SP4 SP9 SPARC SPART SPATS2 SPCS1 SPCS2 SPECC1 SPG21 SRA1 SREK1IP1 SRGN SRI SRPX SSB SSBP1 SSNA1 SSR4 ST13 STAM2 STAU1 STBD1 STING1 STIP1 STK24 STMN1 STOML2 STT3B STUB1 STX12 STX7 STXBP5 SUCLA2 SUCLG1 SUCLG2 SUGP1 SUN1 SUPT20H SUPV3L1 SURF2 SWAP70 SYNGR2 SYNPO2 TACC1 TACC3 TAGLN2 TALDO1 TAP1 TAPBPL TASOR2 TATDN1 TBC1D1 TBC1D2 TBCA TBL1XR1 TBL3 TCF12 TEC TENT2 TERF1 TERF2 TESC TFAP4 TFG TGOLN2 THBS1 THBS4 THEM6 THNSL1 THNSL2 THOC6 THUMPD1 TIA1 TIFA TIMCC TIMM10B TIMM13 TIMM17A TIMM8B TINF2 TIPE1 TIPIN TKT TLE3 TLR5 TMED10 TMED8 TMEM120A TMEM135 TMEM14C TMEM160 TMEM201 TMEM209 TMEM223 TMEM242 TMEM259 TMEM266 TMEM43 TMEM65 TMF1 TMOD2 TMPPE TMUB1 TMX2 TMX3 TMX4 TNFAIP2 TNFAIP8 TNPO3 TOMM20 TOMM22 TOMM6 TONSL TOP3A TP53 TP53BP2 TPI1 TPM3 TPM4 TPP2 TRA2A TRADD TRAF1 TRAF3 TRANK1 TRAPPC1 TREX1 TRIM14 TRIM22 TRIM56 TRIR TRPV4 TRUB2 TSC2 TSLIG2 TSN TSPAN14 TST TTC12 TTC13 TUBB1 TUBB3 TUBGCP4 TWF2 TXLNG TXN TXN2 TXNIP TXNRD1 TXNRD2 TXNRD3 TYMP TYROBP TYSND1 U2SURP UACA UAP1 UBA3 UBAP2 UBAP2L UBE2A UBE2D2 UBE2E1 UBE2I UBE2K UBE2L3 UBE2L6 UBE2M UBE2N UBE2V2 UBE2Z UBFD1 UBL5 UBN2 UBR1 UBTF UBXN7 UCKL1 UFD1 UFM1 UGP2 UHRF1 UNC80 UPF2 UPF3A UQCRFS1 URI1 UROD USO1 USP1 USP11 UXT VAMP4 VAMP7 VBP1 VCL VDAC1 VDAC2 VIM VIRMA VPS26A VPS26B VPS35 VSIR VTI1B VTN WARS2 WBP11 WBP4 WDR12 WDR19 WDR59 WDR76 WIPF1 WNK1 WRNIP1 WWOX XPC XPO6 XXYLT1 YARS2 YBEY YBX1 YBX3 YIPF4 YLPM1 YWHAB YWHAE YWHAG YWHAQ YWHAZ YY1 ZBTB11 ZBTB35 ZC3H4 ZCCHC8 ZDHHC20 ZDHHC5 ZFAND1 ZFAND6 ZFAT ZFP1 ZFP36L2 ZFY ZKSCAN8 ZMAT2 ZMYM1 ZNF101 ZNF189 ZNF207 ZNF250 ZNF276 ZNF280C ZNF346 ZNF428 ZNF48 ZNF512B ZNF521 ZNF574 ZNF593 ZNF616 ZNF646 ZNF668 ZNF689 ZNF706 ZNF740 ZNF791 ZNF845 ZNF865 ZRANB2 ZWINT ZYX
